Gene lists read by software from the paper's tables and supplementary files (Rummagene). Names were converted to human gene symbols, whatever the organism studied; row order is not kept.

Genes (30): CRKL FRS2 GAB1 GRB2 HRAS INPP5D KRAS NCK1 NCK2 NF1 NRAS PLCG1 PTK2 PTPN11 PTPN6 RAP1A RAP1B RAPGEF1 RAPGEF3 RASA1 RASGRP1 RRAS SHC1 SOS1 SOS2 SPRY1 SPRY2 SPRY3 SPRY4 SRC
Column: MSB-18-e10670-s002.docx-3-siRNA_name
Caption: RAF inhibitor RAF709, the MEK inhibitor U0126, and the ERK inhibitor SCH772984 (Appendix Fig **S1A**)  Appendix  Click here for additional data file

Genes (28): ARAF BRAF CNKSR1 CTRL DUSP1 DUSP10 DUSP14 DUSP16 DUSP2 DUSP22 DUSP26 DUSP3 DUSP4 DUSP6 DUSP8 DUSP9 KSR1 MAP2K1 MAP2K2 MAPK1 MAPK3 PEA15 PEBP1 PTPA RAF1 RPS6KA3 YWHAG YWHAZ
Column: MSB-18-e10670-s002.docx-3-siRNA_name_1
Caption: RAF inhibitor RAF709, the MEK inhibitor U0126, and the ERK inhibitor SCH772984 (Appendix Fig **S1A**)  Appendix  Click here for additional data file

Paper: PMC9189677
